Paper: PMC6468394
Gene lists read by software from the paper's tables and supplementary files (Rummagene). Names were converted to human gene symbols, whatever the organism studied; row order is not kept.

Column: etm-17-05-3459.nxml--Gene_name
Caption: influential TFs included FOXO1, KLF16, RXRA, RARA, HNF4A, CEBPB, ESR1, SOX8, ZNF219, and SP1 (**Table IV**)  Top 10 TFs identified from DEGs based on their G-scores of TF networkFOXO1KLF16RXRARARAHNF4ACEBPBESR1SOX8ZNF219SP1NFIC
Genes (7): NR0B1, LYG2, TTC16, CKM, MAB21L2, ADAMTS7, PPEF1

Column: etm-17-05-3459.nxml--TF_name
Genes (9): ZBTB47, TFAP2C, KLF16, WT1, ZBTB7A, PATZ1, ZNF281, ZNF219, HGS

Column: etm-17-05-3459.nxml--TF_gene
Genes (11): CEBPB, NFIC, ZNF219, KLF16, RARA, SOX8, ESR1, HNF4A, SP1, FOXO1, RXRA
